Source: Rummagene, which extracts columns of genes from supplementary tables. Genes are given as human symbols even where the study used another organism, and not in the table's order.

Genes (65): BCL11A, BCL11B, BCL2, BCL2L11, BCL6, BCOR, CASP3, CASP7, CTCF, CXCL12, DNMT3A, DOT1L, DUSP1, DUSP5, ELAVL4, EZH2, FAS, FOS, FOXO3, FOXP1, GSK3B, HDAC4, HDAC9, HIF1A, HNRNPD, IL11, IL1A, IL6R, IRAK1, IRF2, IRF4, KAT2B, KDM3A, KDM4A, KMT2A, MAP2K1, MECP2, MTOR, NFAT5, NFYA, PAWR, PRKCA, PRKCE, RAC1, RHOA, SIRT1, SMAD1, SMAD3, SMAD4, SMAD7, SMARCA1, SMARCC2, SMARCD1, SMARCD2, SMURF2, STAT4, STAT5A, STAT5B, STAT6, STX4, TAB2, TGFBR1, TGFBR3, TRAF6, XIAP
Column: pone.0016081.s006.docx-0-Gene_symbol
Caption: miRNAs that may be associated with the liver fibrosis can regulate several fibrosis-related genes (**Table S4**)  Hypothetical miRNA target genes according to in silico analysis.(DOCX)  Click here for additional data file

Paper: PMC3025920
